Paper: PMC12681265 (part 2 of 6)
Gene lists read by software from the paper's tables and supplementary files (Rummagene). Names were converted to human gene symbols, whatever the organism studied; row order is not kept.

Column: additional_file_7_(study_overlap)_ddaf160.xlsx-K562_WD-Gene
Genes (1688): ABCA13, ABCA5, ABCA8, ABCB7, ABCF3, ABCG2, ABLIM3, ABRACL, ABTB2, ACCS, ACE, ACOT11, ACSF2, ACSM3, ACSS1, ACTMAP, ACVR1B, ACVRL1, ADA, ADAM11, ADAM19, ADAM22, ADAMTS10, ADAMTS9, ADAP1, ADAR, ADARB1, ADCY6, ADCY9, ADD1, ADD2, ADGRA3, ADGRG5, ADGRV1, ADORA2A, ADORA2B, AEBP1, AGAP6, AGPAT4, AHCYL2, AHI1, AHNAK, AHSA1, AIF1L, AIG1, AK4, AK9, AKAP12, AKAP19, AKNA, AKR1A1, AKR1B1, ALDH1A1, ALDH1B1, ALG1, ALG9, ALX4, AMACR, AMD1, AMER1, AMIGO1, AMN1, AMOTL1, ANAPC1, ANAPC16, ANKEF1, ANKH, ANKLE1, ANKRD17, ANKRD27, ANKRD33B, ANKRD63, ANXA1, ANXA5, ANXA6, AOPEP, AP1S3, AP2M1, AP3B1, AP5B1, APBB2, APIP, APMAP, APOBR, APOE, APOL1, AQP1, AQP3, AR, AREG, ARF3, ARG2, ARHGAP15, ARHGAP18, ARHGAP22, ARHGAP25, ARHGAP39, ARHGAP8, ARHGDIB, ARHGEF17, ARHGEF25, ARHGEF3, ARHGEF40, ARHGEF6, ARID5B, ARL6IP1, ARL8A, ARMC9, ARMCX3, ARPC4-TTLL3, ARRDC4, ARSB, ASAH1, ASAP2, ASB13, ASB15, ASCC1, ASIC1, ASIC3, ASPNAT, ASS1, ASTN2, ASXL1, ATF5, ATG2B, ATG4A, ATOSA, ATP13A3, ATP1B3, ATP2A2, ATP2A3, ATP5F1D, ATP5ME, ATP5MF, ATP5MF-PTCD1, ATP6V0E2, ATP7A, ATP8B4, ATPAF1, ATR, ATRN, ATRX, ATXN1L, ATXN7L3B, AVPI1, AXL, B3GNT5, B3GNT8, B4GALT5, BAG5, BAK1, BBOF1, BCAM, BCAR1, BCAS4, BCAT1, BCL2, BCL2L11, BCL6B, BCL7A, BCL9L, BCR, BEGAIN, BEST1, BET1, BEX2, BEX4, BEX5, BID, BIRC3, BLMH, BLTP2, BMAL2, BMP10, BMP8B, BOK, BRI3BP, BRICD5, BRSK1, BST2, BTBD1, BTBD9, BTN2A2, C11orf21, C1orf116, C1orf198, C21orf58, C3orf18, C3orf70, C4orf33, C8orf33, C8orf44-SGK3, CA11, CA7, CABLES1, CACNA1F, CALCOCO1, CALCOCO2, CALN1, CALR, CAMK2D, CAMK2N1, CAMLG, CAMSAP2, CAMTA2, CAPN11, CARD10, CARM1, CARS1, CASKIN2, CASP4, CASP8, CATSPER1, CAVIN1, CBX2, CBX6, CCAR2, CCDC102A, CCDC112, CCDC116, CCDC163, CCDC169-SOHLH2, CCDC17, CCDC22, CCDC28A, CCDC71, CCDC74A, CCDC80, CCDC86, CCM2, CCN1, CCND1, CCNDBP1, CCNE1, CCNE2, CCNQ, CCPG1, CCR4, CD101, CD109, CD22, CD226, CD24, CD276, CD320, CD33, CD36, CD40, CD44, CD52, CD53, CD82, CD9, CD99L2, CDC14B, CDC25A, CDC42BPA, CDC42EP3, CDC42EP4, CDC50A, CDCA5, CDCA7L, CDH18, CDK12, CDK16, CDK2AP1, CDRT4, CEBPE, CEBPG, CECR2, CENPB, CENPO, CEP41, CEP68, CERS1, CERS4, CERS6, CES3, CFAP161, CGN, CHCHD3, CHDH, CHERP, CHRD, CHST10, CHST2, CHTF8, CIAO2A, CIB2, CIBAR1, CLCF1, CLCN2, CLCN4, CLCN6, CLEC2B, CLP1, CLPTM1, CLTCL1, CLU, CLUH, CMBL, CMTM7, CMTR1, CNN1, CNNM3, CNOT9, CNP, CNTNAP3B, COBL, COBLL1, COL18A1, COL4A2, COLGALT1, COMMD2, COMMD3, COX5A, COX6B1, COX7B, COXFA4, COXFA4L2, CPD, CPLANE1, CPNE1, CPNE2, CPNE8, CPPED1, CPT1B, CR2, CRACR2A, CRB2, CRIM1, CRKL, CRYBG3, CSF1, CSNK1E, CSNK2A3, CSPG4, CSPG5, CSRP1, CSRP2, CST3, CTDSPL, CTR9, CTSF, CTSS, CTSV, CTTNBP2NL, CXCL8, CXCR4, CYB5A, CYB5D1, CYP2R1, CYP2S1, CYP3A5, CYTH4, DAP, DCBLD1, DCT, DCTN1, DCTN2, DCTN6, DCTPP1, DDX19A, DDX23, DDX28, DDX6, DEGS1, DENND1C, DENND5B, DENND6B, DEPP1, DERPC, DGAT2, DHCR24, DHRS9, DHX15, DHX36, DHX37, DIAPH1, DICER1, DIRAS1, DLK1, DLL3, DLX4, DMBX1, DNAJB1, DNAJB9, DNALI1, DNM2, DOCK11, DOCK7, DOCK8, DOHH, DOK1, DOK4, DOLK, DOP1B, DPH6, DPPA4, DRAM1, DSTYK, DTNA, DUSP3, DUSP7, DUSP9, DVL3, DYNLL2, DYRK2, DYSF, E2F4, EAF2, ECE1, EED, EEF1AKMT4, EEF1AKMT4-ECE2, EEIG2, EEPD1, EFCAB8, EFEMP1, EFHC2, EFHD1, EFHD2, EFNA1, EFNA3, EFNB2, EGFLAM, EGR1, EHHADH, EID1, EIF1AD, EIF1B, EIF2AK2, EIF4EBP3, EIF4G1, EIF4G2, ELF4, ELFN1, ELK3, ELOVL2, ELOVL7, EMILIN2, EMP2, ENAH, ENC1, ENTPD3, EPAS1, EPHB6, EPHX1, EPHX2, EPPK1, EPX, ERCC1, ERF, ERGIC1, ERICH2, ERMP1, ERRFI1, ERV3-1-ZNF117, ESPN, ESPNL, ETFDH, EVC, EVI2B, EXOC3L4, EXOC6, EYS, FAAH2, FAM117A, FAM13B, FAM161A, FAM168A, FAM168B, FAM171A1, FAM171A2, FAM174A, FAM178B, FAM193B, FAM222A, FAM229A, FAM241A, FAM3C, FAM47E, FAM47E-STBD1, FAM50A, FAM53C, FAM78A, FAR2, FARP2, FAS, FASN, FAT1, FBXL13, FBXL2, FBXO41, FBXO45, FGD1, FGD4, FGFR1, FHAD1, FHDC1, FHIT, FJX1, FKBP9, FMNL2, FN1, FNBP1, FNIP2, FOSL1, FOSL2, FOXH1, FOXL2, FOXO1, FOXO3B, FOXRED2, FPGT, FSTL5, FTO, FUBP3, FUT1, FUT4, FXYD5, FYB1, FYN, FZD2, G3BP1, GAA, GABRA2, GAL, GALK2, GALNT18, GALNT2, GALNT6, GAREM2, GARNL3, GARS1, GATA5, GBE1, GBX2, GCAT, GCDH, GDAP1, GDAP1L1, GDF1, GDPD4, GDPD5, GEMIN4, GEMIN5, GET3, GFAP, GFM1, GFOD1, GFY, GGT1, GGT7, GIGYF2, GIPC3, GIPR, GJA3, GJC1, GK, GM2A, GNAI2, GNB4, GNG12, GNPDA1, GNS, GOLM1, GOLM2, GOT1, GPAM, GPAT3, GPATCH2, GPATCH8, GPR137B, GPR155, GPR157, GPR161, GPR63, GPR85, GPRC5C, GPRIN1, GPSM1, GPX8, GRAP2, GRB7, GREB1, GRHL1, GRIK1, GRK3, GRN, GRWD1, GSKIP, GSPT2, GSTM2, GSTM3, GSTZ1, GTF2I, GTF3C1, GTF3C4, GTPBP10, GTPBP2, GUCD1, GULP1, GXYLT2, H2AC12, H2AC13, H2AX, H6PD, HAMP, HAUS5, HAX1, HBA2, HBE1, HDAC11, HDAC6, HDAC9, HDC, HDGFL3, HEBP2, HEG1, HELZ2, HES2, HEYL, HFM1, HIC2, HID1, HIF1AN, HIVEP2, HIVEP3, HK2, HOMER1, HOXB13, HOXC12, HOXD13, HPS3, HPS6, HPSE, HS1BP3, HS6ST1, HSD3B7, HSP90AA1, HSP90AB1, HSPA6, HSPA8, HSPB1, HSPB3, HSPH1, HTR7, HYAL2, ICAM1, ICAM3, IER2, IER5, IFFO2, IFIH1, IFIT2, IFIT3, IFNGR2, IFRD1, IFT172, IFT54, IGBP1, IGFBP4, IGFBP5, IKBKE, IKZF3, IL16, IL17RB, IL18, IL18R1, IL18RAP, IL1R1, IL1RAP, IL20RB, IL23A, IL4R, IL6, IL6R, IMMP2L, INF2, ING3, INHBE, INO80C, INPP5B, INPP5J, INTS5, IQCE, IQGAP2, IQSEC1, IRAG2, IRF1, IRF2BPL, IRS1, ISG20L2, ITGAM, ITGB1BP2, ITGB2, ITGB3, ITGBL1, ITM2A, ITPKA, ITPR2, ITPRID2, ITSN1, IVD, IZUMO1, JADE2, JARID2, JDP2, JMJD7-PLA2G4B, JPT2, JUNB, KANK1, KANK2, KAZN, KCNC4, KCND1, KCND2, KCNJ8, KCNN1, KCNQ4, KCNQ5, KCNT2, KCTD10, KCTD5, KDM2B, KEAP1, KHSRP, KIAA0040, KIAA0513, KIAA0930, KIAA1328, KIAA2013, KIF17, KIF1A, KIF1B, KIF5A, KIF7, KIFAP3, KIRREL1, KIT, KLC4, KLF1, KLF13, KLF16, KLHL21, KLHL22, KPNA4, KREMEN2, KRIT1, LAMC1, LAMP1, LAMP2, LAPTM5, LARS2, LAT2, LATS2, LBH, LCAT, LCP1, LCP2, LDLRAD3, LEPR, LFNG, LGALS12, LGALS9, LGMN, LGR4, LHX6, LIFR, LIMS1, LINGO1, LIPA, LIPH, LITAF, LMNB1, LMNB2, LMO2, LMOD1, LNPK, LOC101059915, LOC102723996, LOC102724159, LOC102724737, LOC105375816, LOC112267992, LOC112268458, LONP1, LOXL2, LPCAT1, LPCAT2, LRFN1, LRFN3, LRFN4, LRFN5, LRG1, LRP11, LRP3, LRP4, LRRC20, LRRC39, LRRC58, LRRC71, LRRC8A, LRRC8E, LRRK2, LSG1, LSM8, LSS, LTBR, LTK, LURAP1L, LUZP1, LYPLAL1, LYZ, M6PR, MAFK, MAG, MAGEB2, MAGEC1, MAGED1, MAGED2, MAGEF1, MAGI3, MAGT1, MAMDC4, MAML3, MAN2C1, MANEAL, MAP1S, MAP2K3, MAP2K5, MAP3K21, MAP3K5, MAP7, MAPDA, MARCHF8, MARS2, MARVELD1, MAT2A, MATCAP2, MATK, MBNL1, MBOAT7, MCCC2, MCEMP1, MCIDAS, MCM10, MCM2, MCM3, MCM4, MCUB, MED1, MED13L, MEF2B, MELTF, MERTK, METTL13, METTL16, METTL8, MFGE8, MFSD1, MFSD2A, MGAT3, MGAT5, MICAL1, MICOS10, MIEF1, MINDY4, MLC1, MLEC, MLLT3, MLXIP, MMP15, MMP19, MNX1, MOCS3, MORF4L1, MPC1, MPDZ, MPP2, MPP3, MPZL3, MR1, MRAS, MRI1, MRPL49, MRTFB, MSANTD3-TMEFF1, MSH6, MSS51, MTARC1, MUC19, MUTYH, MVP, MXRA7, MXRA8, MYBBP1A, MYD88, MYL6B, MYLK, MYO1F, MYO6, MYOM1, NAAA, NACC1, NACC2, NAGPA, NAV1, NBL1, NBPF14, NBPF19, NBPF26, NBPF3, NCALD, NCBP2AS2, NCEH1, NCK2, NCKAP1L, NCOA2, NCR3LG1, NCS1, NDRG1, NDST1, NDUFA1, NDUFA5, NDUFS7, NEFH, NEK6, NETO2, NEU3, NFE2L3, NFILZ, NFIX, NFYA, NGEF, NIBAN2, NIBAN3, NIN, NINJ1, NINJ2, NINL, NKX2-2, NLN, NLRX1, NME4, NMT2, NNMT, NOD1, NOL3, NOMO2, NOP16, NOP2, NOP53, NOTCH1, NOTCH2, NOTCH2NLC, NOTCH2NLR, NOTUM, NPAS2, NPL, NPTXR, NR2F1, NR4A1, NRARP, NRIP3, NRROS, NSD1, NTS, NTSR1, NUAK2, NUCLEOLIN, NUFIP2, NUMBL, NUP153, NUP214, NUP62CL, NUPR1, NXPH4, NYNRIN, OAS3, OAT, ODAD4, OR2AT4, OR51B5, OR51I1, ORMDL3, OSBP2, OSGIN1, OSMR, OXSR1, P2RX5, PABPC1L, PAFAH2, PAK1, PAK2, PALD1, PALM, PALMD, PAM, PANK1, PAQR4, PAQR8, PARD3, PARD3B, PARP1, PARP4, PARVB, PATL1, PAX6, PBX4, PCOLCE2, PCSK9, PCYOX1, PCYT1A, PDCD2, PDE11A, PDE1B, PDE4A, PDE8A, PDLIM1, PDLIM2, PDZD11, PEBP1, PECR, PELI3, PES1, PEX12, PGAM5, PGAP1, PGLYRP4, PHACTR1, PHACTR2, PHC1, PHF10, PHF21A, PHGDH, PHLDA1, PHLPP1, PIERCE1, PIERCE2, PIK3C2B, PIK3CA, PIK3CB, PIK3CD, PIK3R1, PILRB, PIM2, PIN4, PINK1, PIP4P2, PITX1, PKD2, PKDCC, PKIG, PKM, PKP2, PLA2G4A, PLA2G4B, PLAU, PLBD1, PLCG2, PLD6, PLEK, PLEKHA1, PLEKHA2, PLEKHA5, PLEKHG2, PLEKHG6, PLEKHH2, PLEKHO2, PLK5, PLPP3, PLPPR3, PLXNA1, PLXNA2, PLXND1, PM20D2, PMP22, PMPCA, PNMA3, PNMA6A, PNMA8A, PNPLA4, PNPO, PODXL, PODXL2, POF1B, POFUT1, POFUT4, POGK, POGLUT3, POLD4, POLE3, POLR1F, POLR1G, POLR2H, POMGNT2, POMK, PPID, PPIP5K1, PPIP5K2, PPM1E, PPM1H, PPM1N, PPP1R16B, PPP1R26, PPP1R35, PPP2R3C, PPP2R5B, PPP3CA, PPP3CB, PPRC1, PRAF2, PRDM9, PREX1, PREX2, PRG2, PRKAR1B, PRKCE, PRKCH, PRKCI, PRKCZ, PRMT2IP, PROCR, PRPF4, PRR12, PRR19, PRR5, PRR5-ARHGAP8, PRSS16, PRXL2A, PSAT1, PSMD11, PSMD2, PSMD5, PSME3, PSTPIP2, PTGER3, PTGFRN, PTGS1, PTK7, PTPN12, PTPN22, PTPN7, PTPRB, PTPRCAP, PTPRF, PTPRH, PTPRJ, PTPRR, PTPRS, PVR, PWP2, PWWP2B, PYGL, PYROXD1, QDPR, QTRT2, R3HDM4, RAB11FIP5, RAB20, RAB27A, RAB29, RAB31, RAB35, RAB3IL1, RAB5C, RAB6A, RAB6B, RALGAPA2, RALGPS2, RAP1GAP2, RARG, RASGEF1A, RASIP1, RASL11A, RASSF5, RAVER1, RAVER2, RBCK1, RBM12, RBM3, RBM41, RBM47, RBMS2, RBPMS2, RCAN3, RD3L, RELB, RELT, REN, RENBP, RETSAT, RFPL4B, RFT1, RFWD3, RGS10, RGS12, RGS14, RGS16, RGS19, RHBDF2, RHD, RHOB, RHOBTB1, RHOBTB2, RHOXF2B, RHPN2, RINT1, RIOK3, RIOX1, RIPK2, RIPOR1, RIPOR3, RITA1, RMP24, RNF125, RNF130, RNF138, RNF207, RNF24, RNF26, RNF4, RNF43, RNFT2, RNPS1, ROBO3, RPA4, RPGRIP1L, RPL11, RPL14, RPL22, RPL4, RPP25, RPS12, RPS6KA4, RPS8, RPUSD1, RRAGB, RRM2, RRP1B, RSL24D1, RTKN, RTKN2, RTN4, RTN4RL1, RUNX3, RUSF1, S100A10, S100P, S1PR1, SACS, SALL2, SAMD5, SAMD9L, SAMSN1, SAP25, SAPCD2, SASH1, SCAF1, SCAND3, SCARB1, SCARB2, SCART1, SCN7A, SCRN1, SCRN3, SCRT2, SCX, SDC1, SDC2, SDC4, SDHAF3, SDHB, SDHD, SEC11A, SEC31B, SELPLG, SEM1, SEMA4C, SEMA4F, SEMA6B, SENP5, SEPHS2, SERF2, SERHL2, SERINC5, SERPING1, SERTAD2, SESN1, SETD7, SEZ6L2, SF3B3, SFMBT1, SGCZ, SGK3, SH2D1A, SH3BGR, SH3GL3, SH3PXD2A, SH3PXD2B, SH3TC1, SHB, SIGMAR1, SIPA1L3, SIX1, SKAP2, SKP2, SLAMF6, SLBP, SLC10A3, SLC10A4, SLC12A7, SLC18A2, SLC19A1, SLC20A1, SLC22A31, SLC22A5, SLC23A2, SLC24A2, SLC25A16, SLC25A22, SLC25A43, SLC27A6, SLC29A1, SLC29A4, SLC2A4RG, SLC30A10, SLC30A3, SLC35A4, SLC35E2B, SLC35E4, SLC35F3, SLC37A1, SLC39A1, SLC40A1, SLC43A1, SLC44A2, SLC45A3, SLC46A1, SLC4A11, SLC4A7, SLC5A3, SLC61A1, SLC66A2, SLC7A8, SLC9A8, SLC9B2, SLCO4A1, SLCO4C1, SLIT2, SMAD1, SMARCA1, SMG7, SMG8, SMIM38, SMOX, SMPD4, SMYD3, SNN, SNTA1, SNX30, SOAT1, SOCS1, SOHLH2, SORBS3, SORCS1, SOX18, SOX4, SOX5, SPACA6, SPAG16, SPAG6, SPATA13, SPATA22, SPATS2L, SPHK2, SPI1, SPIN2A, SPINDOC, SPN, SPPL2A, SPR, SPRTN, SPRY1, SPRY2, SPTLC2, SPTY2D1, SRD5A1, SRF, SRFBP1, SRI, SRP14, ST3GAL1, ST3GAL2, STARD8, STBD1, STK38L, STMN3, STX12, STX5, STXBP2, SUCLG1, SUGCT, SUMF1, SUPT16H, SWAP70, SYF2, SYNGR1, SYNM, SYNPO, SYP, SYT10, SYT3, SZT2, TAF9B, TAFAZZIN, TAMALIN, TANC1, TANGO6, TARBP1, TATDN2, TBC1D1, TBC1D13, TBC1D16, TBC1D25, TBC1D2B, TBC1D32, TBC1D7, TBC1D7-LOC100130357, TBC1D8, TBCC, TBX3, TCEA1, TCEAL4, TCEAL5, TCEAL7, TCEAL8, TCEAL9, TCF15, TCF4, TCF7L2, TCP11L2, TCTN1, TECPR1, TEF, TELO2, TENT5B, TERT, TES, TESC, TEX10, TEX14, TEX15, TEX19, TFDP1, TFRC, TGFBR1, TGFBR2, TGFBR3, TGOLN2, THAP5, THBD, THEM6, THPO, TIMM29, TIPARP, TLCD3A, TLR6, TM4SF19, TM6SF1, TMCO4, TMED8, TMEFF1, TMEM109, TMEM115, TMEM158, TMEM164, TMEM225B, TMEM248, TMEM37, TMEM41A, TMEM51, TMEM52, TMEM54, TMEM59, TMEM65, TMEM88, TMEM97, TMPPE, TMTC2, TNFAIP2, TNFRSF1A, TNFRSF21, TNFRSF6B, TNFRSF8, TNFSF9, TNIK, TNK2, TNNI3, TNPO2, TNRC18, TOB1, TOB2, TOMM34, TONSL, TOPORS, TOR3A, TOR4A, TP53I11, TP73, TPD52L2, TPM4, TPT1, TPTE, TPTEP2-CSNK1E, TRABD2A, TRAF4, TRAF5, TRAM1, TRAM2, TRANK1, TRAPPC10, TRAPPC8, TRERF1, TRIAP1, TRIB1, TRIB2, TRIB3, TRIM32, TRIM34, TRIM35, TRMT1, TRMT2B, TRMT61A, TRNAU1AP, TRPA1, TRPM4, TRPV3, TRPV4, TSC22D1, TSC22D3, TSEN15, TSKU, TSLP, TSPAN13, TSPAN15, TSPAN18, TSPAN32, TSPAN33, TSPAN5, TSPAN9, TSPO, TSPYL2, TSR1, TTC7B, TTLL3, TTLL7, TTYH2, TTYH3, TUBA1C, TUBB3, TUBB4B, TUSC2, TVP23C-CDRT4, TWIST1, TWNK, TXNDC2, TXNDC5, TYROBP, U2AF1L4, U2AF2, UBAP2L, UBASH3A, UBE2Q2, UBTD2, UBTF, UBXN7, UGGT1, ULBP2, UMPS, UNC13A, UNC93B1, UNG, UPF1, UPK3BL1, UQCC4, UQCRB, UQCRH, UQCRHL, URB1, URB2, UROD, USF2, USP13, USP18, USP20, USP3, USP35, USP36, USP44, USP9X, UTP20, UTRN, UXS1, VAC14, VAMP1, VANGL2, VASH2, VAT1L, VAV1, VAV2, VCF2, VDR, VEGFA, VGLL4, VLDLR, VMA22, VPS37B, VSIG10, VSIR, VWA1, WARS1, WDFY3, WDR13, WDR3, WDR45, WDR5, WDR53, WDR54, WDR82, WIPF1, WIPI1, WNK2, WNT10B, WNT5B, WSCD2, WWC2, XAGE1A, XAGE1B, XAGE2, YARS1, YEATS2, YJU2B, ZBTB24, ZBTB46, ZBTB7A, ZBTB8A, ZC3H18, ZDHHC19, ZFAND1, ZFHX3, ZFHX4, ZFP36L2, ZFP69, ZMAT3, ZMYND10, ZNF117, ZNF181, ZNF257, ZNF263, ZNF277, ZNF296, ZNF358, ZNF362, ZNF395, ZNF397, ZNF41, ZNF483, ZNF486, ZNF521, ZNF526, ZNF574, ZNF608, ZNF630, ZNF639, ZNF646, ZNF655, ZNF674, ZNF724, ZNF730, ZNF737, ZNF823, ZNF880, ZNRF3, ZSCAN21, ZSCAN30

Column: additional_file_7_(study_overlap)_ddaf160.xlsx-K562_SD-Gene
Genes (322): A2M, ABCA13, ABCG2, ABLIM1, ABLIM3, ABTB2, ACRBP, ACSF2, ACSS1, ACTA2, ADAM22, ADAMTS10, ADAP1, ADCY9, ADGRA3, ADRB2, AEBP1, AFAP1, AGMO, AIM2, ANK3, ANKLE1, ANKRD44, ANO9, ANXA6, APOE, AR, ARHGAP25, ARHGAP26, ARHGAP4, ARHGAP8, ARHGDIG, ARHGEF3, ARRDC4, ATP9A, BCL2, BEND7, BEST1, BMP8B, BTN2A2, BTN3A1, BTN3A2, BTN3A3, CA13, CABLES1, CAMK2D, CAPNS2, CCDC116, CCDC22, CCND1, CD163L1, CD226, CD53, CDH18, CECR2, CERS4, CES3, CFAP161, CFH, CHRD, CMKLR1, COBLL1, COLEC11, CPLANE1, CPNE8, CRYBG3, CSRP1, CTSS, CTSV, CYB5A, CYBRD1, DCSTAMP, DEUP1, DIRAS3, DIXDC1, DLX2, DNAJC12, DNALI1, DTNA, DUSP10, ECE1, EFHC2, EFHD1, EFNA1, EFNA3, EFNB2, EGFLAM, EHD3, ELOVL2, ELOVL7, EPPK1, EPSTI1, EPX, ERMP1, ETS1, EVC2, EVI2B, F2RL2, FAM107B, FAM161A, FAM178B, FAM43A, FBXO32, FGF13, FHAD1, FILIP1L, FMNL2, FNBP1, FNDC10, FOXH1, FSTL5, FZD4, GAA, GALM, GDA, GGACT, GIMAP6, GJC1, GPAT3, GRB7, GRIK1, GSTM3, HDC, HDGFL1, HEY1, HEY2, HPRT1, HSD11B2, HSD3B7, HTR7, HYAL1, ICAM1, IFI16, IFITM1, IFT46, IGFBP4, IKZF3, IL17RB, IL18R1, IL18RAP, IL1R1, IL1RAP, IL20RB, JHY, KCNN1, KRT10, KRT79, LAPTM5, LAT2, LCP1, LDLR, LMO2, LOC112267992, LPCAT2, LRFN1, LRFN5, LRP11, LRRC20, LRRK2, MAGEC1, MAGED1, MAGI1, MAGI3, MANEAL, MAP2K3, MARCKS, MATK, MBD6, MCF2, MFAP3L, MGAT3, MICAL2, MPP7, MST1R, MT2A, MXRA8, MYLK, MYO1D, MYO3B, MYO6, NAAA, NBPF19, NBPF26, NCALD, NETO2, NINJ1, NINL, NKX2-2, NMU, NPTXR, NR3C1, NR5A2, NRGN, NRTN, OAT, OR2AT4, OSBPL5, P2RX5, PALMD, PBX1, PBX4, PCSK9, PCYOX1, PDIA2, PERP, PITX2, PLA2G3, PLA2G4A, PLAT, PLAU, PLCG2, PLEKHH2, PLPPR3, PLXND1, PNMA6A, POF1B, PPFIBP1, PPP1R14C, PRKCH, PRR16, PRR5-ARHGAP8, PTGER3, PTK2B, PTK7, PTPN14, PTPN6, PTPRJ, PYGL, PYROXD1, QPRT, RAB3B, RAB6B, RAB7B, RAP1GAP2, RARG, RASSF5, REN, RGS3, RHBDF2, RHOXF2B, RNF125, RPA4, RUNX1T1, S100A1, SELENBP1, SELPLG, SEMA6B, SEPTIN6, SETD7, SEZ6L2, SGCG, SGK3, SH3GL3, SH3TC1, SHROOM4, SIX1, SLC12A7, SLC24A2, SLC40A1, SLC44A1, SLC4A11, SLC6A9, SLCO2B1, SLCO4C1, SMARCA1, SNN, SOSTDC1, SOX18, SOX4, SP6, SPATA13, SPATA22, ST8SIA4, STAC3, STC1, SULT1A1, SYNGR1, SYNPO2L, SYP, SYTL1, TARBP1, TBC1D16, TCP11L2, TERT, TEX14, TEX19, TFPI2, TGFBR2, THPO, TMEM14A, TMEM164, TMEM80, TNS4, TOB1, TP53I11, TRAF5, TRB, TRERF1, TRIB3, TRIM47, TSC22D1, TSPAN13, TTN, TTYH2, TUBB4A, TWIST1, UBASH3A, UBASH3B, USH1G, USP13, VEPH1, VWA1, WNK2, WSCD2, XAGE2, ZDHHC19, ZFP92, ZNF438, ZNF608, ZNF630, ZNF662, ZNF823

Column: additional_file_7_(study_overlap)_ddaf160.xlsx-Mammary_MaSC-Gene
Genes (312): AASDHPPT, ACAT1, ACSL5, ACTG1, ADAM12, ADAMTS12, ADAMTS2, ADAMTSL1, ADGRL2, AKR1B1, ALDH1A3, ALDH3A1, ALDH5A1, AMOTL1, ANK2, ANKRD18B, APLP2, APOBEC3G, ARCN1, AS3MT, ATP1A3, ATP5MG, AUTS2, B4GALNT4, BACE1, BAHCC1, BCL9L, BEX4, BGN, BLVRA, BMPER, BSCL2, BTG2, BUD13, C11orf86, CACNG8, CADM1, CADPS2, CAMK2B, CAPN1, CARD11, CBX1, CCDC152, CCDC85A, CD74, CDH11, CDK16, CDKN1A, CDON, CEP164, CES4A, CFH, CHEK1, CHRDL1, CHST12, CLDN1, CLMP, CLU, CNTN3, COL22A1, COL4A6, COL6A3, CRISPLD2, CTPS2, CTTNBP2, CXorf38, CYRIA, DCLK1, DKK3, DPY19L2, DPYSL3, DUS1L, EDIL3, EED, EEF1A2, EFEMP2, EFHD1, EI24, EIF2AK1, EN1, EPDR1, EPHA5, EPHX1, EVI2A, EYA2, FADS2, FAM220A, FAM89B, FBLN1, FBLN7, FBXL7, FDX1, FKBP11, FKBP14, FKBP9, FOXF2, FOXRED2, FRMD3, FRY, FTSJ3, FUCA2, G0S2, GAL3ST4, GAMT, GANAB, GGT1, GLIS1, GNA12, GPC1, GPX3, GRB10, H2BC12, HECW2, HERPUD2, HIBADH, HMGN5, HOMER2, HTRA3, IFITM1, IGFBP2, IGFBP4, IL6, IRAK3, ISYNA1, ITGB8, KDELR2, KLHDC7B, KLHL4, KMT2A, L1CAM, LAMA4, LGR4, LIMCH1, LOC728392, LOXL2, LRIG1, LRRC7, LRRC8B, LRRIQ1, LYNX1, LYPD1, MACROH2A2, MAN1A1, MAOB, MAP6, MAP9, MARK2, MCAM, MED14, MEGF6, MGARP, MGMT, MLF1, MSANTD4, MTCL3, MX2, MYADM, NAAA, NBEA, NCAPD3, NEFH, NEFL, NEFM, NEO1, NFRKB, NID1, NID2, NLRX1, NOVA2, NRGN, NRIP3, NRP2, NT5C3A, NTNG1, NUP210, NXF3, OAF, OGDH, OGDHL, P3H2, P3H3, PACS1, PALM, PAPPA, PCOLCE2, PCSK7, PDE1C, PDE4A, PDGFRA, PDGFRB, PDLIM1, PDPN, PGAP4, PHLDB1, PITPNM1, PITX2, PLAAT3, PLAAT4, PLEKHA6, PLP1, PLS3, PLXDC2, PNMA2, PNPO, POGLUT3, PPP2R1B, PRKAR1B, PRKCD, PRKD1, PRRT3, PTPRN, RAB1B, RAB9A, RAC1, RAMP1, RASIP1, RASL10B, RASL11A, RBBP7, RCN3, REEP2, REXO2, RIPK4, RIPOR2, RNF150, RNF26, RPS3, RTL8B, RTN3, SCRN1, SEPTIN6, SERPINB2, SHISA9, SIAE, SIK2, SIK3, SIM2, SIPA1, SIRAL1, SLC16A3, SLC27A2, SLC37A2, SLFN13, SLITRK4, SLITRK6, SMIM10, SMIM10L3, SNF8, SNX19, SOX12, SOX13, SRPRA, SRPX2, ST3GAL4, ST6GALNAC3, STOM, STT3A, SULT1E1, SUN1, SUPT4H1, SVEP1, SYT12, TBCEL, TBKBP1, TFAP2C, THEM6, THY1, TINAGL1, TMED4, TMEM126B, TMEM204, TMEM25, TMEM47, TNRC6C, TNS3, TOP6BL, TP73, TRIML2, TRMT13, TRPM3, TSNARE1, TSPAN13, TTYH3, TUBA1A, TUBB2B, UBA7, UBE4A, UCHL1, UGT8, URGCP, USP28, USP9X, UST, UTP23, VCAM1, WFDC2, WNT6, WT1, ZDHHC4, ZFP92, ZIK1, ZMIZ2, ZNF300, ZNF354C, ZNF469, ZNF488, ZNF563, ZNF677, ZNF704, ZNF793, ZNF804A, ZNF879

Column: additional_file_7_(study_overlap)_ddaf160.xlsx-Mammary_ML-Gene
Genes (833): AASDHPPT, AASS, ABCA3, ABCC5, ABCD3, ABITRAM, ABLIM2, ACAA2, ACAD8, ACADM, ACKR3, ACOXL, ACSL5, ACSS1, ACTA2, ACTG1, ACY3, ADAM8, ADAMTS9, ADAMTSL3, ADAP2, ADCY1, ADD2, ADGRL2, AFDN, AGL, AHCYL1, AHRR, AIF1L, AKAP1, ALDH1A3, ALDH1L2, ALDH5A1, ALG14, ALG9, AMOTL1, AMPD2, AMZ1, ANAPC15, ANKRD1, ANKRD18B, ANKRD29, ANKRD33B, ANKRD49, ANO1, ANO4, ANOS1, ANXA11, ANXA6, AOX1, AP4B1, AP5Z1, APBB1, APLP2, APOBEC3G, ARAP1, ARCN1, ARG2, ARHGAP29, ARHGAP4, ARHGAP40, ARHGEF12, ARHGEF17, ARL9, ARMCX1, ARRDC1, ARSI, ARVCF, AS3MT, ASB9, ASRGL1, ASXL2, ATL3, ATM, ATP2C2, ATP5MG, ATP5PB, ATP6V0E2, ATP9A, ATXN7L2, AUTS2, B3GAT3, B3GNT7, B4GALNT3, B4GALNT4, BACE1, BAD, BAHCC1, BATF2, BCAS2, BCL2L1, BEX4, BIN1, BIRC3, BLVRA, BPTF, BRIP1, BSG, BSPRY, BST1, BTBD8, BUD13, C11orf52, C11orf71, C17orf58, C1GALT1, C2CD2L, C8orf88, CADM3, CADPS2, CALR, CAMK2B, CAMK4, CAMKK1, CAPN1, CAPZA1, CARD11, CASKIN2, CAT, CBL, CBLB, CBS, CBX2, CCDC126, CCDC152, CCDC18, CCDC82, CCM2, CCND1, CCND2, CCZ1B, CD101, CD302, CD58, CD70, CDC14A, CDC42EP2, CDC7, CDK13, CDK14, CDK16, CELSR2, CEP112, CEP152, CEP164, CEPT1, CES4A, CGN, CHAC1, CHEK1, CHLSN, CHML, CHST6, CIITA, CKB, CLCC1, CLMP, CLPB, CLU, CMPK2, COA1, COBL, COIL, COL13A1, COL18A1, COL6A2, COMMD5, CORO1B, CPLX1, CPPED1, CPVL, CRACR2B, CRISPLD1, CRISPLD2, CSDE1, CSF1R, CSF3, CST3, CTBS, CTTN, CTTNBP2NL, CUL5, CUL9, CWC15, CWF19L2, CXCL5, CXCR2, CXorf38, CYB561D1, CYFIP2, CYP27C1, CYP2E1, CYP4V2, DAGLB, DBNDD1, DBNL, DBT, DCAF7, DCBLD1, DCPS, DDAH1, DDR2, DDX20, DDX6, DERL1, DHX40, DIPK1A, DIRAS3, DLX3, DNAAF4, DNAJC12, DNTTIP2, DOCK10, DPF2, DPH5, DPP3, DPP4, DPY19L2, DPYD, DPYSL2, DPYSL4, DR1, DRAM2, DRC11, DSCAM, DYNC2H1, DYRK2, EEIG2, EFHD1, EHBP1L1, EHD1, EI24, EIF2AK1, ELAVL2, EMX1, ENPP5, EPHA4, ERICH5, ETS1, EVI5, EVPL, EXTL2, EYA2, EZR, FABP4, FADD, FADS2, FADS3, FAM117A, FAP, FASN, FBLN7, FBXL18, FCHSD2, FDX1, FEZ1, FHOD3, FIGNL1, FKBP11, FKBP14, FKBP2, FKBP9, FMNL1, FN3K, FNBP1L, FNDC10, FOXF2, FOXRED1, FOXRED2, FRMD4A, FRRS1, FSD1, FST, FSTL1, FTSJ3, FUT2, FUT3, FYB1, FYRD1, FZD4, G0S2, GABRE, GALC, GALM, GALNT1, GALNT5, GAMT, GANAB, GARS1, GATA2, GBP1, GCLM, GDAP2, GDF15, GET4, GGT5, GGT7, GLB1L2, GLI1, GLMN, GNA13, GNAI3, GNAL, GNG11, GOLGA7B, GPR37, GPRIN1, GPSM2, GPX3, GRB10, GREB1L, GRHL3, GSDME, GSPT2, GTF2B, GUCY1B1, GUCY2D, GVQW3, GXYLT2, H1-0, H2AZ2, HACD4, HCLS1, HELZ, HEPHL1, HERC1, HERPUD2, HES7, HFE, HHIP, HIBADH, HIPK1, HLTF, HMBS, HMG20B, HMGN5, HOMER2, HOXB7, HOXB9, HOXD4, HPDL, HS2ST1, HS3ST1, HS3ST3B1, HSPA2, HTATIP2, HTRA1, IFITM1, IFT46, IGF2BP3, IGFBP4, IGFBP7, IGFL1, IGFN1, IGHMBP2, IL18, IL1R1, IL32, IL7, INHBA, INTS1, INTS15, INTS2, INTS5, IRAK3, ITGA4, KANK4, KAT5, KAT7, KATNAL2, KBTBD2, KBTBD3, KCNMB4, KDELR2, KDELR3, KIF16B, KIF3C, KIF5A, KLF12, KLHL3, KLHL7, KLK10, KMT2A, KRT8, KRTCAP3, KSR1, KYAT3, LAMA1, LAMP3, LAMTOR1, LAMTOR5, LAYN, LMBR1, LMX1B, LOC114841035, LRATD1, LRFN1, LRIG2, LRP5, LRPAP1, LRRC8B, LRRC8C, LRRIQ1, LSR, LTO1, LUM, LUZP2, MAB21L4, MACC1, MAD1L1, MAGEH1, MAGI3, MAL2, MAN1A1, MAN1A2, MAP2K3, MAP3K11, MAP3K2, MAP6, MAP9, MARCHF4, MARCO, MARK2, MCAM, MED13, MED14, MED17, MEF2C, MESP1, MEST, MEX3A, MFNG, MGA, MGARP, MGMT, MIOS, MIPOL1, MLF1, MMP1, MMP15, MMP2, MMP25, MOXD1, MPLKIP, MPZL3, MRM2, MRPL32, MRPS24, MSANTD2, MSANTD4, MSC, MTA2, MTF2, MTMR4, MUS81, MYADM, MYB, MYEF2, MYL9, NACAD, NADSYN1, NCOA5, NDUFS8, NDUFV1, NECTIN2, NEFH, NFKBIE, NFRKB, NGFR, NHSL2, NIBAN1, NIBAN2, NIPSNAP3B, NKAPD1, NKX3-1, NLRP3, NLRX1, NME4, NNMT, NOTCH2, NPAT, NPDC1, NPNT, NPTX1, NR2F1, NRAS, NRG4, NRGN, NT5C3A, NUDCD3, NUDT22, NUDT8, NUMA1, NUP210, OAF, OCLN, ODF2L, OGDH, OGDHL, OPN3, ORAI2, OSBPL1A, OSBPL3, OTUB1, OXTR, P2RY1, P2RY6, P3H3, PACSIN1, PAFAH1B2, PALMD, PANX1, PCDHB16, PCDHB2, PCNX3, PCOLCE2, PCSK5, PCSK7, PCSK9, PCTP, PDE1C, PDE4A, PDGFA, PDGFB, PDGFD, PDLIM2, PGAP4, PGF, PHTF1, PKN2, PLAAT3, PLBD1, PLCB3, PLCE1, PLCG2, PLEC, PLEKHO1, PLS3, PLSCR4, PMS2, PNLIPRP3, PODXL, POF1B, POGLUT3, PPIA, PPME1, PPP1R14C, PPP1R3F, PPP2R1B, PPP2R2C, PPP6R3, PRKAR1B, PRKCA, PRPF38B, PRPSAP1, PRRT3, PRTG, PRUNE1, PSMA2, PSMA5, PSTPIP1, PTBP2, PTPRB, PTX3, PUDP, PUS3, PXDN, PYGO1, QNG1, QSER1, RAB17, RAB1B, RAB3IP, RAB43, RAB6A, RAB6B, RAC1, RAC3, RALA, RALGPS1, RAP1A, RASGRP2, RASIP1, RASL10B, RBM12B, RBM14-RBM4, RBM4, RBM7, RBMXL1, RDH16, RDX, REL, RELA, RETREG1, REXO2, RFX7, RGS10, RHOF, RIPPLY3, RNASEH2C, RNF121, RNF128, RNF150, RNF175, RNF180, RNF214, RNF216, RNPC3, ROBO3, ROR2, ROS1, RPAP2, RPL5, RPS6KA2, RPS6KB1, RPUSD4, RSAD1, RSBN1, RTL8B, RTN2, RTN3, RWDD3, SARS1, SART1, SASS6, SATB2, SCAMP5, SCN9A, SCRN1, SCYL1, SDHD, SDR16C5, SEC22B, SECTM1, SELENOF, SEMA4G, SEMA6B, SEMA6C, SEPTIN7, SERPINB1, SH3GLB1, SHPRH, SIAE, SIGIRR, SIK2, SIK3, SIKE1, SIM2, SIPA1L2, SIRAL1, SIX1, SLC12A7, SLC15A3, SLC16A10, SLC16A3, SLC16A4, SLC22A15, SLC25A4, SLC26A11, SLC2A3, SLC2A8, SLC30A7, SLC35A3, SLC35F2, SLC40A1, SLC43A1, SLC45A4, SLC48A1, SLC4A11, SLC52A3, SLC5A3, SLC6A15, SLC71A1, SLC7A2, SLCO4A1, SLFN11, SLFN13, SLITRK6, SMIM24, SNCA, SNTA1, SNX15, SNX19, SNX22, SNX7, SNX8, SORL1, SOX12, SPAG9, SPOCD1, SRGAP2C, SRPRA, SRPX2, SRSF8, ST14, ST7L, STARD10, STC2, STK40, STRIP1, STS, STT3A, STXBP3, STXBP4, STXBP6, SUN1, SYTL3, SYVN1, TAF13, TAFA3, TANC2, TAX1BP1, TBC1D30, TBCEL, TBCEL-TECTA, TCF4, TCF7, TENT5B, TESMIN, TET1, TGFA, TGM2, TGM5, THEM6, THSD4, THY1, THYN1, TIAM2, TIRAP, TLCD4, TLCD4-RWDD3, TLK2, TLL1, TM7SF2, TMED4, TMED5, TMEM125, TMEM167B, TMEM200A, TMEM218, TMEM229B, TMEM25, TMEM47, TMEM51, TNFRSF9, TNIP3, TNRC18, TNRC6C, TOR4A, TPCN2, TRA2A, TRIB2, TRIM33, TRIM37, TRIM45, TRIM6, TRIML2, TRMT13, TRPS1, TSNARE1, TSPAN18, TST, TTC12, TTF2, TTYH3, TUB, TUBAL3, TUBD1, UBE3C, UBE4A, UBTD1, UBXN1, UCHL1, UGT8, UNC5C, UNC93B1, UNK, UPP1, URGCP, URGCP-MRPS24, USP28, USP9X, VANGL1, VAV3, VGLL1, VPS26B, VPS41, VPS51, WARS2, WDR3, WDR45B, WDR47, WIPF3, WNT10B, WNT5B, WNT7B, WTIP, YAP1, YKT6, ZDHHC11B, ZDHHC4, ZEB2, ZFAND2A, ZFC3H1, ZFHX3, ZFP92, ZFYVE28, ZHX3, ZIK1, ZMIZ2, ZNF202, ZNF239, ZNF316, ZNF354C, ZNF429, ZNF433, ZNF563, ZNF569, ZNF570, ZNF594, ZNF626, ZNF644, ZNF652, ZNF677, ZNF697, ZNF704, ZNF737, ZNF793, ZNF879, ZNF880, ZNHIT2, ZNHIT6, ZPR1

Column: additional_file_7_(study_overlap)_ddaf160.xlsx-Overlap_X_Up_Down-IMR90
Genes (5): CDK16, EIF2S3, RPS4X, UBA1, USP9X

Column: additional_file_7_(study_overlap)_ddaf160.xlsx-Overlap_X_Up_Down-GM12878
Genes (87): ABCD1, ACOT9, AP1S2, APOO, ASB9, CDK16, CLCN4, CSAG1, CXCR3, CXorf38, CYBB, DCAF8L1, DCAF8L2, DDX53, DMD, EIF1AX, EIF2S3, ELF4, FAM133A, FMR1NB, GABRQ, GCNA, GEMIN8, GPR174, GRIA3, HEPH, HSD17B10, IL13RA1, IL2RG, IQSEC2, JADE3, KDM5C, LOC101059915, LRCH2, MAGEA12, MAGEA3, MAGEA6, MAGEB1, MAGEB2, MAGEB6, MAGEC1, MAGEC2, MAP7D2, MED14, MID1IP1, MSN, NHS, OFD1, OTUD5, P2RY10, PAGE2, PAGE5, PHEX, PIM2, POF1B, PPEF1, PPP4R3C, RAB9A, RBBP7, REPS2, RPGR, RPS4X, RS1, SASH3, SAT1, SH3KBP1, SLC9A7, SMARCA1, SMPX, SSX1, STS, SYAP1, SYN1, TASL, TCEAL8, TEX13C, TLR7, TMEM255A, TRAPPC2, TRO, TSC22D3, TSPAN7, TXLNG, UBA1, USP9X, WWC3, ZFX

Column: additional_file_7_(study_overlap)_ddaf160.xlsx-Overlap_X_Up_Down-K562_WD_SD
Genes (62): ABCB7, ARMCX3, ATG4A, ATP7A, ATRX, BEX2, BEX4, BEX5, CACNA1F, CCDC22, CDK16, COX7B, DOCK11, FAAH2, FAM50A, GK, HDAC6, IGBP1, ITGB1BP2, ITM2A, KCND1, LOC101059915, MAGEB2, MAGED1, MAGED2, MAGT1, MCF2, NDUFA1, NUP62CL, PDZD11, PIN4, PNPLA4, PRAF2, RBM3, RBM41, RENBP, RRAGB, SHROOM4, SPIN2A, STARD8, SYP, TAF9B, TAFAZZIN, TBC1D25, TCEAL4, TCEAL5, TCEAL7, TCEAL8, TCEAL9, TRMT2B, TSC22D3, TSPYL2, USP9X, VCF2, WDR13, WDR45, XAGE1A, XAGE1B, XAGE2, ZNF41, ZNF630, ZNF674

Column: additional_file_7_(study_overlap)_ddaf160.xlsx-Overlap_X_Up_Down-Unnamed_5
Genes (30): AMER1, AR, ARHGAP4, ARHGEF6, CCNQ, CD99L2, CLCN4, DUSP9, EFHC2, ELF4, FGD1, FGF13, GSPT2, HPRT1, LAMP2, MAGEC1, MAGED1, PIM2, PNMA3, PNMA6A, POF1B, RHOXF2B, RPA4, SEPTIN6, SH2D1A, SLC10A3, SLC25A43, SMARCA1, TMEM164, ZFP92

Column: additional_file_7_(study_overlap)_ddaf160.xlsx-Overlap_X_Up_Down-Mammary_MaSC_ML
Genes (32): ARHGAP4, ARMCX1, ASB9, BEX4, BGN, CDK16, CHRDL1, COL4A6, CTPS2, CXorf38, GSPT2, KLHL4, L1CAM, MAGEH1, MED14, NHSL2, NXF3, PLP1, PLS3, POF1B, PPP1R3F, PUDP, RAB9A, RBBP7, RTL8B, SEPTIN6, SMIM10, SRPX2, STS, TMEM47, USP9X, VGLL1
